Gene lists read by software from the paper's tables and supplementary files (Rummagene). Names were converted to human gene symbols, whatever the organism studied; row order is not kept.

Genes (13): MT-ATP8, MT-ND5, MT-ND4L, MT-ND2, MT-ATP6, MT-CO1, MT-CYB, MT-ND3, MT-ND4, MT-CO3, MT-ND1, MT-ND6, MT-CO2
Column: TMDN_7_1997658.nxml--Gene
Caption: the C. pictus was 50.84–61.21%, and they showed similar A and T nucleotide biases (**Table 2**)  Nucleotide composition in PCGs of mitogenomes of Chrysolophus amherstiae (C.a) and Chrysolophus pictus (C.p)C.aCOX1COX2COX3ND1ND2ND3ND4ND4LND5ND6ATP6ATP8CYTB

Paper: PMC8741247
